Paper: PMC11959975
Source: Rummagene, which extracts columns of genes from supplementary tables. Genes are given as human symbols even where the study used another organism, and not in the table's order.

Column: mmc1.pdf-16-Subtypes
Genes (6): CYP2C8, CYP1A2, CYP2B6, CYP2C9, CYP2D6, CYP2C19
